Paper: PMC9927941 (part 1 of 2)
Source: Rummagene, which extracts columns of genes from supplementary tables. Genes are given as human symbols even where the study used another organism, and not in the table's order.

Column: jci-133-163612-s054.xlsx-B_-_Islet_eQTLs_LUDC-Unnamed_2
Genes (370): A2M, AASS, ABAT, ACAN, ACBD3, ACP2, ACVR1B, ADAMTS5, ADRA2C, ADRB1, AGO3, AGTR1, ALKBH7, AMER2, AOC1, APOD, ARG2, ARL4C, ARPC1B, ASCL2, ASIC2, ASTN1, ATP6V1A, ATP8A2, BARX1, BEST3, BRIP1, BTBD10, BTBD3, C11orf87, C1QTNF1, C1R, C1S, CABLES1, CACNG5, CAMK4, CAPN13, CAPRIN1, CAPS, CAVIN3, CBLC, CCDC85B, CCL14, CCL19, CCL21, CCL22, CCN5, CD300C, CD300E, CD3E, CD5, CDK6, CDKN1C, CECR2, CEMIP, CFAP161, CFD, CH25H, CHL1, CHST15, CIB1, CIMAP1B, CISD2, CLCF1, CLDN12, CLDN3, CLMP, CMTM7, CMTR2, CNEP1R1, COBLL1, COL4A4, COL8A2, COLEC12, COMP, CORO2B, CPEB3, CPXM2, CST2, CST7, CTDSP1, CTSZ, CYBA, CYS1, DDX19A, DIO2, DIXDC1, DKK3, EDARADD, ELFN1, ENTR1, EPHA8, ERICH5, ETNK1, EVA1B, F11, F12, FAIM2, FAM124A, FAM20A, FAM20C, FBLN1, FBXO45, FERMT3, FFAR4, FGFBP1, FNDC5, FOXE1, FOXJ3, FOXN2, FOXP1, FSTL4, FXR1, FXYD1, FXYD2, FZD10, G0S2, GABRA1, GABRA2, GAD1, GCNT4, GDAP1, GLB1L2, GLRA1, GNAL, GNLY, GPAA1, GPM6A, GPR137C, GPX3, GRAMD2B, GRIN1, HCN4, HDHD5, HHATL, HIPK1, HRK, HSD17B13, HSD3B7, HSPG2, IAPP, IBA57, IER5L, IFIT5, IGFBP2, IGFBP4, IGFBP6, IL21R, IL6, IPCEF1, ISX, ITGB4, ITGB5, JCHAIN, JOSD2, KAZN, KCNA1, KCNAB2, KCNG3, KCNH8, KCNK9, KLC3, KPNA7, KRT19, KRTAP4-4, LATS1, LAX1, LCK, LCORL, LIF, LRFN2, LRRC2, LRRC37B, MAN2B1, MAP2K6, MARK1, MB, MFNG, MIS18BP1, MNS1, MRGPRF, MRO, MST1R, MT1H, MTUS2, MYCN, MYO1G, MYOM1, MYRIP, MZT1, N4BP1, NAA30, NAB1, NCF1, NCKAP5, NDUFS7, NEBL, NEFL, NEFM, NHLH2, NIPAL4, NKX6-2, NMB, NMD3, NPAS2, NR1H2, NSG1, NT5E, NTN1, NTRK1, NUCB1, NUF2, NXPH3, OLIG3, OPRD1, OSR2, PAQR3, PAQR5, PAX5, PCDH20, PCDHGB5, PCOLCE2, PDE7B, PDHX, PDLIM4, PDLIM5, PDZD2, PDZD8, PDZRN3, PERP, PFKP, PHLDA2, PKIB, PKM, PLA1A, PLCXD2, PLEKHA4, PLIN3, PNMT, PPM1E, PPP1R13L, PPP1R15B, PPP1R1A, PRDM4, PRELP, PRKCH, PTEN, PTGDS, PTGES, PTGIS, PTH2R, PTP4A3, PTPN3, PTPRC, PTTG1IP, RAB33B, RAB39A, RAMP3, RASD2, RASGRP1, RASSF10, RBBP8, RBM14-RBM4, REEP1, REN, REX1BD, RGS8, RHOT1, RIPOR2, RNF2, ROR2, RPL39L, RPLP2, RPRD1A, RRAGD, S100A10, SAMSN1, SAMTOR, SBK3, SCAI, SCARA5, SCYL2, SEC14L6, SELENOO, SELPLG, SERPINA11, SERPINE2, SERPINF1, SERPING1, SFRP1, SFRP4, SH2D3A, SIGIRR, SIGMAR1, SIRPA, SIRT1, SIX6, SLAIN2, SLC11A1, SLC24A2, SLC2A2, SLC2A5, SLC34A2, SLC38A8, SLC39A4, SLC47A1, SMAD9, SMOC2, SMPDL3A, SMTN, SOCS1, SOCS6, SOD3, SPIRE1, SPON1, SRL, SSTR5, ST8SIA1, ST8SIA4, STBD1, STC2, STXBP5L, SULF2, SV2B, SVOP, SYBU, SYNDIG1, SYNPO, SYT1, SYT12, SYT13, SYT14, TAFA4, TAFA5, TAGLN3, TBC1D4, TENT4B, TET1, TFCP2L1, TGFBR3, TGM2, THBS2, THSD7A, TMCC3, TMED6, TMEM150C, TMEM59L, TMEM92, TNFSF11, TOGARAM1, TRIM2, TRIM67, TSKU, TSPO, TTC7B, TTYH3, TUBB2B, TYMP, UNC5A, UNC5D, VASH2, VMO1, VPS37A, VSIR, WAC, WFIKKN2, WIPF3, ZMYM5, ZNF451, ZNF697

Column: jci-133-163612-s054.xlsx-C_-_GWAS_SNPs-Unnamed_2
Genes (102): ACP2, ADAMTS5, AOC1, ASCL2, ATP6V1A, ATP8A2, BARX1, C1QTNF1, C1R, C1S, CBLC, CCDC85B, CCN5, CD3E, CDKN1C, CFD, CHL1, CIB1, CISD2, CLDN12, CMTR2, COBLL1, COMP, CPEB3, CTSZ, CYBA, ELFN1, ENTR1, F12, FAIM2, FAM20C, FBLN1, FBXO45, FFAR4, FSTL4, FXYD2, GCNT4, GDAP1, GPAA1, IAPP, ISX, ITGB4, ITGB5, JCHAIN, KAZN, KLC3, LCORL, LIF, LRFN2, MAN2B1, MB, METRNL, MFNG, MPP1, MRGPRF, MST1R, MYCN, MYO1G, MYOM1, NDUFS7, PDHX, PERP, PFKP, PHLDA2, PNMT, PPP1R13L, PPP1R15B, PRDM4, PTEN, PTPN3, RAMP3, RASD2, RASGRP1, RBM14-RBM4, REN, RIPOR2, RPL39L, SELENOO, SELPLG, SFRP1, SH2D3A, SIGIRR, SLC16A3, SLC24A2, SLC2A2, SLC39A4, SOX18, SPI1, SPON1, ST8SIA1, SV2B, TET1, TGM2, TMCC3, TMED6, TMEM150C, TSKU, TSPO, UNC5A, VPS37A, WDR13, ZNF697

Column: jci-133-163612-s047.xlsx-Sheet1-Table_S13_Co-expression_analysis_on_the_395_T2D_DEGs_showed_that_PAX5_is_part_of_a_gene_network_containing_87_genes
Genes (83): ACAN, ADRB1, ALKBH7, AOC1, ARPC1B, ASIC2, BARX1, CAPS, CAVIN3, CBLC, CCDC85B, CDKN1C, CFD, CIMAP1B, CLDN3, CYBA, CYS1, ELFN1, ENTR1, EPHA8, EVA1B, F12, FAM20C, FERMT3, FXYD2, G0S2, GAD1, GNLY, GPAA1, HDHD5, HSPG2, IBA57, IER5L, IGFBP2, JOSD2, KCNAB2, KCNH8, KLC3, KRTAP4-4, MAN2B1, METRNL, MT1H, NDUFS7, NHLH2, NKX6-2, NMB, NOTUM, NPAS2, NR1H2, NXPH3, OLIG3, PAX5, PDLIM4, PFKP, PHLDA2, PNMT, PTCHD1, PTP4A3, RBM14-RBM4, REX1BD, ROR2, RPL39L, RPLP2, SBK3, SELENOO, SIGIRR, SIX6, SLC2A5, SLC39A4, SMTN, SOCS1, SOD3, SOX18, SSTR5, ST8SIA1, STC2, SYNDIG1, TAFA5, TMEM59L, TSPO, TTYH3, VMO1, WDR13

Column: jci-133-163612-s051.xlsx--Unnamed_4
Genes (365): A2M, AASS, ABAT, ACAN, ACBD3, ACP2, ACVR1B, ADAMTS5, ADRB1, AGO3, AGTR1, ALKBH7, AMER2, AOC1, APOD, ARG2, ARL4C, ARPC1B, ASB9, ASCL2, ASIC2, ASTN1, ATP6V1A, ATP8A2, BEST3, BRIP1, BTBD10, BTBD3, C1QTNF1, C1R, C1S, CA5B, CABLES1, CACNG5, CAMK4, CAPN13, CAPRIN1, CAPS, CAVIN3, CBLC, CCDC85B, CCL22, CCN5, CD3E, CD5, CDK6, CDKN1C, CECR2, CEMIP, CFD, CH25H, CHL1, CHST15, CIB1, CIMAP1B, CISD2, CLCF1, CLDN12, CLDN3, CLMP, CLTRN, CMTM7, CMTR2, CNEP1R1, COBLL1, COL4A4, COL8A2, COLEC12, COMP, CORO2B, CPEB3, CPXM2, CTDSP1, CTSZ, CYBA, CYS1, DACH2, DCX, DDX19A, DIO2, DIXDC1, DKK3, EDARADD, ELFN1, ENTR1, EPHA8, ERICH5, ETNK1, F11, F12, FAIM2, FAM124A, FAM20A, FAM20C, FBLN1, FBXO45, FERMT3, FFAR4, FGFBP1, FNDC5, FOXE1, FOXJ3, FOXN2, FOXP1, FSTL4, FXR1, FXYD1, FXYD2, G0S2, GABRA1, GABRA2, GAD1, GCNT4, GDAP1, GLB1L2, GLRA1, GNAL, GNLY, GPAA1, GPM6A, GPR137C, GPX3, GRAMD2B, GRIN1, HCN4, HDHD5, HHATL, HIPK1, HRK, HS6ST2, HSD17B13, HSD3B7, HSPG2, IAPP, IBA57, IER5L, IFIT5, IGFBP2, IGFBP4, IGFBP6, IL21R, IL2RG, IL6, IPCEF1, ISX, ITGB4, ITGB5, JCHAIN, JOSD2, KAZN, KCNA1, KCNAB2, KCNG3, KCNH8, KCNK9, KLC3, KPNA7, KRT19, LATS1, LAX1, LCK, LCORL, LIF, LRFN2, LRRC2, LRRC37B, MAN2B1, MAP2K6, MARK1, MB, MBNL3, METRNL, MFNG, MIS18BP1, MNS1, MPP1, MRGPRF, MRO, MST1R, MT1H, MTUS2, MYCN, MYO1G, MYOM1, MYRIP, MZT1, N4BP1, NAA30, NAB1, NCF1, NCKAP5, NDUFS7, NEBL, NEFL, NEFM, NEXMIF, NHLH2, NMB, NMD3, NOTUM, NPAS2, NR1H2, NSG1, NT5E, NTN1, NTRK1, NUCB1, NUF2, NXPH3, OPRD1, OSR2, PAQR3, PAQR5, PAX5, PCDH20, PCDHGB5, PCOLCE2, PDE7B, PDHX, PDLIM4, PDLIM5, PDZD2, PDZD8, PDZRN3, PERP, PFKP, PHLDA2, PKIB, PKM, PLA1A, PLCXD2, PLEKHA4, PLIN3, PNMT, PPM1E, PPP1R13L, PPP1R15B, PPP1R1A, PRDM4, PRELP, PRKCH, PTCHD1, PTEN, PTGDS, PTGES, PTGIS, PTH2R, PTP4A3, PTPN3, PTPRC, PTTG1IP, RAB33B, RAB39A, RAMP3, RASD2, RASGRP1, RASSF10, RBBP8, RBM14-RBM4, REEP1, REN, REX1BD, RHOT1, RIPOR2, RNF2, ROR2, RPL39L, RPLP2, RPRD1A, RRAGD, S100A10, SAMSN1, SAMTOR, SBK3, SCAI, SCYL2, SEC14L6, SELENOO, SELPLG, SERPINA11, SERPINE2, SERPINF1, SERPING1, SFRP1, SFRP4, SH2D3A, SIGIRR, SIGMAR1, SIRPA, SIRT1, SLAIN2, SLC11A1, SLC16A3, SLC24A2, SLC2A2, SLC2A5, SLC34A2, SLC38A8, SLC39A4, SLC47A1, SMAD9, SMOC2, SMPDL3A, SMTN, SOCS1, SOCS6, SOD3, SPI1, SPIRE1, SPON1, SRL, SSTR5, ST8SIA1, ST8SIA4, STBD1, STC2, STXBP5L, SULF2, SV2B, SVOP, SYBU, SYNDIG1, SYNPO, SYT1, SYT12, SYT13, SYT14, TAFA4, TAFA5, TAGLN3, TBC1D4, TENT4B, TET1, TFCP2L1, TGFBR3, TGM2, THBS2, THSD7A, TMCC3, TMED6, TMEM150C, TMEM59L, TMEM92, TNFSF11, TOGARAM1, TRIM2, TRIM67, TSKU, TSPO, TTC7B, TTYH3, TUBB2B, TYMP, UNC5A, UNC5D, VASH2, VMO1, VPS37A, VSIR, WAC, WDR13, WIPF3, ZMYM5, ZNF451, ZNF697

Column: jci-133-163612-s051.xlsx--Unnamed_8
Genes (330): A2M, AASS, ABAT, ACBD3, ACP2, ACVR1B, AGO3, AGTR1, ALKBH7, AMER2, AOC1, APOD, ARG2, ARL4C, ARPC1B, ASB9, ASCL2, ASTN1, ATP6V1A, ATP8A2, BEST3, BRIP1, BTBD10, BTBD3, C1QTNF1, C1R, C1S, CA5B, CABLES1, CACNG5, CAPN13, CAPRIN1, CAPS, CAVIN3, CBLC, CCDC85B, CCL22, CCN5, CDK6, CDKN1C, CECR2, CEMIP, CFD, CH25H, CHL1, CIB1, CIMAP1B, CISD2, CLCF1, CLDN12, CLDN3, CLMP, CLTRN, CMTM7, CMTR2, CNEP1R1, COBLL1, COL4A4, COL8A2, COLEC12, COMP, CORO2B, CPEB3, CPXM2, CTDSP1, CTSZ, CYBA, CYS1, DACH2, DCX, DDX19A, DIO2, DIXDC1, DKK3, EDARADD, ELFN1, ENTR1, EPHA8, ERICH5, ETNK1, F11, F12, FAIM2, FAM124A, FAM20A, FAM20C, FBLN1, FBXO45, FERMT3, FFAR4, FNDC5, FOXE1, FOXJ3, FOXN2, FOXP1, FSTL4, FXR1, FXYD1, FXYD2, FZD10, G0S2, GABRA1, GAD1, GCNT4, GDAP1, GLB1L2, GLRA1, GNAL, GPAA1, GPM6A, GPR137C, GPX3, GRAMD2B, GRIN1, HCN4, HDHD5, HHATL, HIPK1, HRK, HS6ST2, HSD17B13, HSD3B7, HSPG2, IAPP, IBA57, IER5L, IFIT5, IGFBP2, IGFBP4, IGFBP6, IL21R, IPCEF1, ISX, ITGB4, ITGB5, JCHAIN, JOSD2, KAZN, KCNAB2, KCNG3, KCNH8, KCNK9, KLC3, KRT19, LATS1, LAX1, LCK, LCORL, LRRC2, LRRC37B, MAN2B1, MAP2K6, MARK1, MBNL3, METRNL, MFNG, MIS18BP1, MNS1, MPP1, MRO, MST1R, MT1H, MTUS2, MYCN, MYO1G, MYOM1, MYRIP, MZT1, N4BP1, NAA30, NAB1, NCKAP5, NDUFS7, NEBL, NEFM, NEXMIF, NMB, NMD3, NOTUM, NPAS2, NR1H2, NSG1, NT5E, NTN1, NUCB1, NUF2, NXPH3, OPRD1, PAQR3, PAQR5, PAX5, PCDH20, PCDHGB5, PCOLCE2, PDE7B, PDHX, PDLIM4, PDLIM5, PDZD2, PDZD8, PDZRN3, PERP, PFKP, PHLDA2, PKIB, PKM, PLA1A, PLCXD2, PLEKHA4, PLIN3, PNMT, PPM1E, PPP1R13L, PPP1R15B, PPP1R1A, PRDM4, PRELP, PRKCH, PTCHD1, PTEN, PTGES, PTGIS, PTP4A3, PTPN3, PTPRC, PTTG1IP, RAB33B, RAB39A, RASD2, RASGRP1, RASSF10, RBBP8, RBM14-RBM4, REEP1, REX1BD, RHOT1, RNF2, ROR2, RPL39L, RPLP2, RPRD1A, RRAGD, S100A10, SAMTOR, SBK3, SCAI, SCYL2, SEC14L6, SELENOO, SELPLG, SERPINE2, SERPINF1, SERPING1, SFRP1, SH2D3A, SIGIRR, SIGMAR1, SIRPA, SIRT1, SLAIN2, SLC11A1, SLC16A3, SLC24A2, SLC2A2, SLC34A2, SLC38A8, SLC39A4, SLC47A1, SMAD9, SMPDL3A, SMTN, SOCS1, SOCS6, SOD3, SPI1, SPIRE1, SPON1, SRL, SSTR5, ST8SIA1, ST8SIA4, STBD1, STC2, STXBP5L, SULF2, SV2B, SVOP, SYBU, SYNDIG1, SYNPO, SYT1, SYT12, SYT13, SYT14, TAFA4, TAFA5, TAGLN3, TBC1D4, TENT4B, TET1, TFCP2L1, TGFBR3, TGM2, THBS2, THSD7A, TMCC3, TMED6, TMEM150C, TMEM59L, TOGARAM1, TRIM2, TRIM67, TSKU, TSPO, TTC7B, TTYH3, TUBB2B, TYMP, UNC5A, UNC5D, VASH2, VMO1, VPS37A, VSIR, WAC, WDR13, WIPF3, ZMYM5, ZNF451, ZNF697

Column: jci-133-163612-s051.xlsx--Unnamed_12
Genes (311): A2M, AASS, ABAT, ACBD3, ACP2, ACVR1B, ADAMTS5, ADRB1, AGO3, AGTR1, ALKBH7, AOC1, ARG2, ARL4C, ARPC1B, ASB9, ASCL2, ASIC2, ASTN1, ATP6V1A, ATP8A2, BEST3, BTBD10, BTBD3, C1QTNF1, C1R, C1S, CA5B, CABLES1, CACNG5, CAMK4, CAPN13, CAPRIN1, CAPS, CAVIN3, CBLC, CCDC85B, CCN5, CD5, CDK6, CDKN1C, CECR2, CEMIP, CFD, CH25H, CHL1, CIB1, CIMAP1B, CISD2, CLCF1, CLDN12, CLDN3, CLMP, CLTRN, CMTM7, CMTR2, CNEP1R1, COBLL1, COL4A4, COMP, CORO2B, CPEB3, CTDSP1, CTSZ, CYBA, CYS1, DACH2, DCX, DDX19A, DIO2, DIXDC1, DKK3, EDARADD, ENTR1, EPHA8, ERICH5, ETNK1, F11, F12, FAIM2, FAM124A, FAM20A, FAM20C, FBXO45, FERMT3, FFAR4, FGFBP1, FNDC5, FOXE1, FOXJ3, FOXN2, FOXP1, FSTL4, FXR1, FXYD2, G0S2, GABRA1, GAD1, GCNT4, GDAP1, GLB1L2, GLRA1, GNAL, GPAA1, GPM6A, GPR137C, GPX3, GRAMD2B, GRIN1, HCN4, HDHD5, HHATL, HIPK1, HRK, HS6ST2, HSD3B7, HSPG2, IAPP, IBA57, IER5L, IFIT5, IGFBP2, IGFBP4, IGFBP6, IPCEF1, ITGB5, JOSD2, KAZN, KCNA1, KCNAB2, KCNG3, KCNH8, KCNK9, KLC3, KRT19, LATS1, LCORL, LIF, LRRC2, LRRC37B, MAN2B1, MAP2K6, MARK1, MB, MBNL3, MFNG, MIS18BP1, MNS1, MPP1, MRO, MST1R, MT1H, MTUS2, MYO1G, MYOM1, MYRIP, MZT1, N4BP1, NAA30, NAB1, NCKAP5, NDUFS7, NEBL, NEFM, NEXMIF, NHLH2, NMB, NMD3, NPAS2, NR1H2, NSG1, NT5E, NTN1, NTRK1, NUCB1, NUF2, OPRD1, OSR2, PAQR3, PAX5, PCDHGB5, PDE7B, PDHX, PDLIM4, PDLIM5, PDZD2, PDZD8, PDZRN3, PERP, PFKP, PHLDA2, PKIB, PKM, PLA1A, PLCXD2, PLEKHA4, PLIN3, PPM1E, PPP1R13L, PPP1R15B, PPP1R1A, PRDM4, PRELP, PRKCH, PTEN, PTGDS, PTGIS, PTH2R, PTP4A3, PTPN3, PTTG1IP, RAB33B, RAB39A, RASD2, RASGRP1, RBBP8, RBM14-RBM4, REEP1, REN, REX1BD, RHOT1, RIPOR2, RNF2, ROR2, RPL39L, RPLP2, RPRD1A, RRAGD, S100A10, SAMTOR, SCAI, SCYL2, SEC14L6, SELENOO, SERPINE2, SERPINF1, SERPING1, SFRP1, SFRP4, SH2D3A, SIGIRR, SIGMAR1, SIRPA, SIRT1, SLAIN2, SLC11A1, SLC16A3, SLC24A2, SLC2A5, SLC34A2, SLC38A8, SLC39A4, SMAD9, SMOC2, SMPDL3A, SMTN, SOCS1, SOCS6, SOD3, SPI1, SPIRE1, SPON1, SRL, SSTR5, ST8SIA1, ST8SIA4, STBD1, STC2, STXBP5L, SULF2, SVOP, SYBU, SYNDIG1, SYNPO, SYT1, SYT12, SYT13, SYT14, TAFA4, TAGLN3, TBC1D4, TENT4B, TET1, TFCP2L1, TGFBR3, TGM2, THSD7A, TMCC3, TMED6, TMEM150C, TMEM59L, TNFSF11, TOGARAM1, TRIM2, TSKU, TSPO, TTC7B, TTYH3, TUBB2B, TYMP, UNC5A, UNC5D, VASH2, VPS37A, VSIR, WAC, WDR13, WIPF3, ZMYM5, ZNF451, ZNF697

Column: jci-133-163612-s051.xlsx--Unnamed_16
Genes (190): AASS, ABAT, ACBD3, ACP2, ACVR1B, ADRB1, AGO3, ALKBH7, AMER2, AOC1, ARG2, ARPC1B, ASTN1, ATP6V1A, BTBD10, BTBD3, C1QTNF1, C1R, C1S, CA5B, CAPRIN1, CAPS, CBLC, CCDC85B, CD5, CDK6, CDKN1C, CHL1, CIB1, CISD2, CLDN12, CLDN3, CLMP, CMTM7, CMTR2, CNEP1R1, COBLL1, CPEB3, CTDSP1, CTSZ, CYBA, DACH2, DDX19A, DIXDC1, ENTR1, ERICH5, ETNK1, FAM124A, FAM20C, FBXO45, FFAR4, FOXJ3, FOXN2, FOXP1, FXR1, FXYD2, GCNT4, GDAP1, GLB1L2, GNAL, GPAA1, GPM6A, GPX3, GRAMD2B, HDHD5, HIPK1, HSD3B7, IAPP, IBA57, IFIT5, IGFBP2, ISX, ITGB5, JOSD2, KCNAB2, KCNH8, KLC3, KRT19, LATS1, LCORL, LRRC37B, MAN2B1, MAP2K6, MARK1, METRNL, MIS18BP1, MPP1, MRO, MTUS2, MZT1, N4BP1, NAA30, NAB1, NDUFS7, NEBL, NEXMIF, NMB, NMD3, NPAS2, NR1H2, NUCB1, NXPH3, OPRD1, PAQR3, PDHX, PDLIM4, PDLIM5, PDZD8, PDZRN3, PERP, PFKP, PKIB, PKM, PLA1A, PLCXD2, PLIN3, PPM1E, PPP1R13L, PPP1R15B, PPP1R1A, PRDM4, PTEN, PTP4A3, PTPN3, PTTG1IP, RAB33B, RAMP3, RASGRP1, RBBP8, RBM14-RBM4, REEP1, REX1BD, RHOT1, RNF2, ROR2, RPLP2, RPRD1A, RRAGD, S100A10, SAMTOR, SCYL2, SELENOO, SERPINE2, SERPING1, SFRP1, SIGIRR, SIGMAR1, SIRPA, SIRT1, SLAIN2, SLC39A4, SMAD9, SMOC2, SMPDL3A, SMTN, SOCS6, SPIRE1, SSTR5, ST8SIA1, STBD1, STC2, STXBP5L, SVOP, SYBU, SYNPO, SYT13, SYT14, TAFA5, TBC1D4, TENT4B, TFCP2L1, THSD7A, TMED6, TMEM150C, TMEM59L, TOGARAM1, TRIM2, TSKU, TSPO, TTC7B, TTYH3, TUBB2B, TYMP, UNC5A, VPS37A, WAC, WDR13, WIPF3, ZMYM5, ZNF451

Column: jci-133-163612-s051.xlsx--Unnamed_20
Genes (338): A2M, AASS, ABAT, ACAN, ACBD3, ACP2, ACVR1B, ADAMTS5, ADRA2C, ADRB1, AGO3, AGTR1, ALKBH7, AOC1, APOD, ARG2, ARL4C, ARPC1B, ASB9, ASCL2, ATP6V1A, BARX1, BRIP1, BTBD10, BTBD3, C1QTNF1, C1R, C1S, CA5B, CABLES1, CACNG5, CAMK4, CAPN13, CAPRIN1, CAPS, CAVIN3, CBLC, CCDC85B, CCL21, CCL22, CCN5, CD300C, CD5, CDK6, CDKN1C, CECR2, CEMIP, CFD, CH25H, CHST15, CIB1, CIMAP1B, CISD2, CLCF1, CLDN12, CLDN3, CLMP, CLTRN, CMTM7, CMTR2, CNEP1R1, COBLL1, COL4A4, COL8A2, COLEC12, COMP, CORO2B, CPEB3, CPXM2, CTDSP1, CTSZ, CYBA, CYS1, DACH2, DDX19A, DIO2, DIXDC1, DKK3, EDARADD, ELFN1, ENTR1, EPHA8, ERICH5, ETNK1, F11, F12, FAIM2, FAM124A, FAM20A, FAM20C, FBLN1, FBXO45, FERMT3, FFAR4, FGFBP1, FOXE1, FOXJ3, FOXN2, FOXP1, FSTL4, FXR1, FXYD1, FXYD2, FZD10, G0S2, GABRA1, GABRA2, GAD1, GCNT4, GDAP1, GLB1L2, GNAL, GPAA1, GPM6A, GPR137C, GPX3, GRAMD2B, GRIN1, HCN4, HDHD5, HHATL, HIPK1, HRK, HS6ST2, HSD17B13, HSD3B7, HSPG2, IAPP, IBA57, IER5L, IFIT5, IGFBP2, IGFBP4, IGFBP6, IL21R, IL2RG, IL6, IPCEF1, ISX, ITGB4, ITGB5, JCHAIN, JOSD2, KAZN, KCNA1, KCNAB2, KCNH8, KCNK9, KLC3, KPNA7, KRT19, LATS1, LAX1, LCORL, LIF, LRRC2, LRRC37B, MAN2B1, MAP2K6, MARK1, MB, MBNL3, METRNL, MFNG, MIS18BP1, MNS1, MPP1, MRGPRF, MRO, MST1R, MT1H, MTUS2, MYO1G, MYOM1, MYRIP, MZT1, N4BP1, NAA30, NAB1, NCF1, NCKAP5, NDUFS7, NEBL, NEFM, NEXMIF, NHLH2, NMB, NMD3, NOTUM, NPAS2, NR1H2, NSG1, NT5E, NTN1, NUCB1, NUF2, OPRD1, OSR2, PAQR3, PAQR5, PCDHGB5, PCOLCE2, PDE7B, PDHX, PDLIM4, PDLIM5, PDZD2, PDZD8, PDZRN3, PERP, PFKP, PHLDA2, PKIB, PKM, PLA1A, PLCXD2, PLEKHA4, PLIN3, PPM1E, PPP1R13L, PPP1R15B, PPP1R1A, PRDM4, PRELP, PRKCH, PTCHD1, PTEN, PTGES, PTGIS, PTH2R, PTP4A3, PTPN3, PTPRC, PTTG1IP, RAB33B, RASD2, RASGRP1, RASSF10, RBBP8, RBM14-RBM4, REEP1, REN, REX1BD, RHOT1, RIPOR2, RNF2, ROR2, RPL39L, RPLP2, RPRD1A, RRAGD, S100A10, SAMSN1, SAMTOR, SCAI, SCYL2, SEC14L6, SELENOO, SELPLG, SERPINA11, SERPINE2, SERPINF1, SERPING1, SFRP4, SH2D3A, SIGIRR, SIGMAR1, SIRPA, SIRT1, SLAIN2, SLC11A1, SLC16A3, SLC24A2, SLC2A2, SLC2A5, SLC34A2, SLC38A8, SLC39A4, SLC47A1, SMAD9, SMOC2, SMPDL3A, SMTN, SOCS1, SOCS6, SOD3, SPIRE1, SPON1, SRL, ST8SIA1, STBD1, STC2, STXBP5L, SULF2, SV2B, SVOP, SYBU, SYNDIG1, SYNPO, SYT1, SYT12, SYT13, SYT14, TAFA5, TAGLN3, TBC1D4, TENT4B, TET1, TFCP2L1, TGFBR3, TGM2, THBS2, THSD7A, TMCC3, TMED6, TMEM150C, TMEM59L, TMEM92, TNFSF11, TOGARAM1, TRIM2, TSKU, TSPO, TTC7B, TTYH3, TUBB2B, TYMP, UNC5A, VASH2, VMO1, VPS37A, VSIR, WAC, WDR13, WIPF3, ZMYM5, ZNF451, ZNF697

Column: jci-133-163612-s051.xlsx--Unnamed_24
Genes (292): A2M, AASS, ABAT, ACBD3, ACP2, ACVR1B, ADAMTS5, ADRA2C, ADRB1, AGO3, AGTR1, ALKBH7, AOC1, APOD, ARG2, ARL4C, ARPC1B, ASB9, ASCL2, ATP6V1A, BARX1, BRIP1, BTBD10, BTBD3, C1QTNF1, C1R, C1S, CA5B, CABLES1, CAMK4, CAPN13, CAPRIN1, CAPS, CAVIN3, CBLC, CCDC85B, CCL22, CDK6, CDKN1C, CECR2, CEMIP, CFD, CH25H, CHL1, CHST15, CIB1, CIMAP1B, CISD2, CLCF1, CLDN12, CLDN3, CLMP, CMTM7, CMTR2, CNEP1R1, COBLL1, COL4A4, COL8A2, COMP, CORO2B, CPEB3, CPXM2, CST2, CTDSP1, CTSZ, CYBA, CYS1, DCX, DDX19A, DIO2, DIXDC1, DKK3, EDARADD, ELFN1, ENTR1, ETNK1, FAIM2, FAM124A, FAM20A, FAM20C, FBLN1, FBXO45, FERMT3, FFAR4, FGFBP1, FOXJ3, FOXN2, FOXP1, FSTL4, FXR1, FXYD1, FXYD2, FZD10, G0S2, GABRA2, GCNT4, GDAP1, GLB1L2, GNAL, GPAA1, GPM6A, GPR137C, GPX3, GRAMD2B, HDHD5, HIPK1, HRK, HS6ST2, HSD3B7, HSPG2, IAPP, IBA57, IER5L, IFIT5, IGFBP2, IGFBP4, IGFBP6, IL21R, IL6, ITGB4, ITGB5, JCHAIN, JOSD2, KAZN, KCNA1, KCNAB2, KCNG3, KCNH8, KRT19, LATS1, LAX1, LCORL, LIF, LRRC2, LRRC37B, MAN2B1, MAP2K6, MARK1, MBNL3, METRNL, MFNG, MIS18BP1, MNS1, MPP1, MRGPRF, MST1R, MT1H, MTUS2, MYO1G, MYOM1, MYRIP, MZT1, N4BP1, NAA30, NAB1, NCKAP5, NDUFS7, NEBL, NEXMIF, NMB, NMD3, NOTUM, NPAS2, NR1H2, NT5E, NTN1, NTRK1, NUCB1, NUF2, OSR2, PAQR3, PAQR5, PAX5, PCDHGB5, PDE7B, PDHX, PDLIM4, PDLIM5, PDZD2, PDZD8, PDZRN3, PERP, PFKP, PHLDA2, PKIB, PKM, PLA1A, PLCXD2, PLEKHA4, PLIN3, PPM1E, PPP1R13L, PPP1R15B, PPP1R1A, PRDM4, PRELP, PRKCH, PTEN, PTGDS, PTGES, PTGIS, PTP4A3, PTPN3, PTPRC, PTTG1IP, RAB33B, RASD2, RASGRP1, RBBP8, RBM14-RBM4, REEP1, REX1BD, RHOT1, RIPOR2, RNF2, ROR2, RPL39L, RPLP2, RPRD1A, RRAGD, S100A10, SAMTOR, SCAI, SCYL2, SEC14L6, SELENOO, SERPINE2, SERPINF1, SERPING1, SFRP1, SFRP4, SH2D3A, SIGIRR, SIGMAR1, SIRPA, SIRT1, SLAIN2, SLC11A1, SLC16A3, SLC24A2, SLC2A5, SLC39A4, SMAD9, SMPDL3A, SMTN, SOCS1, SOCS6, SOD3, SOX18, SPIRE1, SPON1, ST8SIA1, ST8SIA4, STBD1, STC2, SULF2, SYBU, SYNDIG1, SYNPO, SYT13, SYT14, TAFA5, TAGLN3, TBC1D4, TENT4B, TET1, TGFBR3, TGM2, THBS2, THSD7A, TMCC3, TMED6, TMEM150C, TMEM59L, TMEM92, TOGARAM1, TRIM2, TSKU, TSPO, TTC7B, TTYH3, TUBB2B, TYMP, VASH2, VPS37A, VSIR, WAC, WDR13, WIPF3, ZMYM5, ZNF451, ZNF697
